Paper: PMC12326769
Gene lists read by software from the paper's tables and supplementary files (Rummagene). Names were converted to human gene symbols, whatever the organism studied; row order is not kept.

Column: 13073_2025_1513_MOESM2_ESM.xlsx-ST2-Unnamed_2
Genes (97): PURA, WDFY3, CAMTA1, COL4A2, PSMC5, ZEB2, CDC42, DHDDS, PAX3, EHMT1, PPP3CA, DMXL2, SATB2, TBL1XR1, TUBB4A, KIF1A, ZBTB18, ARID1B, DHX30, RHOBTB2, COL1A1, EFTUD2, TUBB4B, ACTB, STXBP1, SATB1, WDR26, BICD2, SMARCC2, BCL11A, KIF11, PUF60, CSNK2A1, KMT2A, KCNQ2, QRICH1, SPTBN1, KMT2C, ATP1A2, ARFGEF1, GRIN2B, ADCY5, KAT6A, TUBA1A, SCN1A, DNM1, POGZ, CREBBP, FOXG1, TUBB3, ZIC1, HDAC3, RAB11B, MYH10, RNF13, KAT6B, EIF2AK2, ASXL3, TRIO, SLC2A1, TNRC6B, NALCN, SPTAN1, CTNNB1, TCF4, MAPK8IP3, FOXC1, CHAMP1, GNB2, IFIH1, MRAS, FRMD5, SRCAP, SCN2A, GRIN1, SMARCB1, DYNC1H1, UBTF, DNM1L, PACS2, TUBB, HK1, GABRB3, DYRK1A, SUPT16H, CACNA1A, SOX5, NIPBL, CHD8, SMARCA4, ACTL6B, CYFIP2, RAC1, UBE3A, PTPN11, SYNGAP1, SON

Column: 13073_2025_1513_MOESM2_ESM.xlsx-ST3-Unnamed_2
Genes (26): ZNF335, POMT1, IARS2, PTPN23, GMPPB, ERCC5, PPT1, FBXL4, MED25, TBC1D32, EIF2B2, MPV17, DOCK6, TMEM147, EMC1, VPS13B, PNPT1, GLE1, PMM2, THOC6, WDR62, CANT1, PLA2G6, CEP152, SPART, ERCC2

Column: 13073_2025_1513_MOESM2_ESM.xlsx-ST4-Unnamed_3
Genes (19): HDAC8, DDX3X, ARX, PDHA1, OPHN1, ZC4H2, ATRX, CASK, MECP2, SLC16A2, SMC1A, MED12, HUWE1, STAG2, WDR45, PQBP1, IQSEC2, HSD17B10, PAK3

Column: 13073_2025_1513_MOESM2_ESM.xlsx-ST6-Unnamed_7
Genes (15): MYT1L, SCN1A, FOXG1, CDC42, SMPD4, BICRA, TCF4, CASK, UBE3A, FBXO11, FANCB, ARX, ABHD5, KIF11, BPTF

Column: 13073_2025_1513_MOESM2_ESM.xlsx-ST9-Table_S9_List_of_genes_not_linked_to_microcephaly_HP_0000252_in_the_HPO_database
Genes (29): HDAC3, PSMC5, PNPT1, SOX5, CAMTA1, GNB2, EIF2B2, MRAS, MPV17, OPHN1, TMEM147, TUBB4B, HK1, PLA2G6, ADCY5, IARS2, CANT1, WDR45, ARFGEF1, SON, FOXC1, TBC1D32, COL1A1, FRMD5, COL4A2, PTPN11, MYH10, GABRB3, BICD2

Column: 13073_2025_1513_MOESM2_ESM.xlsx-ST11-Unnamed_2
Genes (6): KIF11, PTPN11, KMT2A, SMPD4, EIF2B2, CASK
